Source: Rummagene, which extracts columns of genes from supplementary tables. Genes are given as human symbols even where the study used another organism, and not in the table's order.

Genes (16): ADSL ADSS2 AGPAT1 ALDH6A1 ASPG CTH ECHS1 GPAM HACL2 HIBADH HIBCH MMP12 MMUT MSMB PKLR SDSL
Column: 12864_2015_2042_MOESM7_ESM.xlsx-Sheet1-Unnamed_2

Paper: PMC4609125
